Paper: PMC10772641
Source: Rummagene, which extracts columns of genes from supplementary tables. Genes are given as human symbols even where the study used another organism, and not in the table's order.

Column: mmc13.xlsx-Table_S12-Unnamed_7
Caption: and the olfactory signaling pathways (pFDR = 8.1 × 10−4) (Figures 2B and 2C; **Table S12**)  Table S12. Reactome-based over-representation analysis results from significant genes associated with circulating histidine level active subnetworks with pathfindR, related to Figure 2
Genes (14): ACTN2, PLCG1, JAK2, ADCY3, GNGT1, GCG, RPS27A, EP300, ADAM10, PIK3CA, FASN, GNGT2, HSP90AA1, CTNNB1

Column: mmc14.xlsx-Table_S13-Unnamed_7
Caption: transduction (padj. = 0.024) as relevant pathways linked to circulating histidine levels (Figure S1; **Table S13**)  Table S13. KEGG-based over-representation analysis results from significant genes associated with circulating histidine level active subnetworks with pathfindR, related to Figure 2
Genes (12): CTNNB1, PIK3CA, LYN, PLCG1, ADCY3, JAK2, MAPK10, EP300, SMAD2, MAPK14, GNGT2, FASN
